Source: Rummagene, which extracts columns of genes from supplementary tables. Genes are given as human symbols even where the study used another organism, and not in the table's order.

Genes (13): ODC1, GDI2, GPRC5A, BHLHE40, ID1, ATF3, DDIT4, ASNS, BHLHE41, DHRS3, IVL, IER2, TSC22D3
Column: 6604320a.nxml--Unnamed_0
Caption: vehicle or bexarotene (Kim et al, 2006). These studies identified many rexinoid regulated genes. **Table 1**  Selection of bexarotene-modulated genes by RT–PCRGeneID1DHRS3RAI3IVLC-fosDDIT4DSIPIGDI-2DEC1DEC2Cox-2ASNSPCK 2TLS/CHOPWnt7aATF3ODC1IER2

Paper: PMC2361704
